Source: Rummagene, which extracts columns of genes from supplementary tables. Genes are given as human symbols even where the study used another organism, and not in the table's order.

Genes (9): ATXN1, ATXN10, ATXN2, ATXN3, ATXN7, CACNA1A, FXN, PPP2R2B, TBP
Column: tre-07-492-7522-1.nxml--Variables

Paper: PMC5647398
